Paper: PMC12204002
Source: Rummagene, which extracts columns of genes from supplementary tables. Genes are given as human symbols even where the study used another organism, and not in the table's order.

Column: CS-139-02-CS20242737.nxml-Table_1-Regulatory_proteins
Genes (14): HDAC2, KAT2A, SIRT1, EP300, KAT8, DPF2, CPB1, AARS1, LDHA, HDAC1, KAT5, HDAC3, KAT2B, SIRT3

Column: CS-139-02-CS20242737.nxml-Table_2-Protein_targets
Genes (8): NEDD4, HK3, TP53, YY1, PKM, HMGB1, PCSK9, FASN
